Paper: PMC7608415
Source: Rummagene, which extracts columns of genes from supplementary tables. Genes are given as human symbols even where the study used another organism, and not in the table's order.

Column: 41422_2020_353_MOESM13_ESM.xlsx-LR_pairs-Ligand
Caption: chemistry, the concentration of the complex AB can be calculated according to the following formula:**1**  Supplementary information, Table S1
Genes (683): CCL8 RTN4 PTHLH SHH IGFL2 NPY DLK1 CCL28 CHAD COL4A3 UCN2 CNTN4 CXCL9 TGM2 SEMA4D CCL17 IGFBP4 CALR EFNB1 ADAM28 C1QTNF1 IL31 SEMA6A SLAMF7 IL21 SFTPA1 PON2 IL10 FN1 MDK EFEMP2 UCN3 NPB LPA LTBP1 ICAM3 F7 GDF2 GUCA2A CCL14 A2M MMP2 LCN2 TNFRSF1B COL9A3 NMB AGRP C1QA F10 IHH TGFA JAG2 TIMP1 CEL FGF22 NRG2 NRG1 TNFRSF9 RSPO2 GNRH2 GNAS NCAM1 FGF16 HBEGF DLL1 TNFRSF6B SFRP1 DEFB4B CSH1 TCTN1 IL38 PROS1 INSL3 CXCL11 TNFRSF1A CSF3 RSPO3 PSPN DEFB103B SERPINC1 SEMA3A SOST GRP RLN2 IL23A PODXL DHH LAMB1 FAT4 LAMA3 COL9A1 IL19 CD24 LIPH OSTN EFNA4 SEMA4A BTC CALCB ICAM5 FSHB SEMA4B UTS2 FLT3LG FGF9 S100A8 IL16 CRTAM GNRH1 TNF FCN2 GAST SPP1 IL7 IFNW1 SORBS1 F13A1 IL34 VWF SERPINE1 FGL1 MATN1 GUCA2B EPO NAMPT ORM1 BMP7 LIN7C S100A9 TNFRSF18 IFNA6 CD80 DLL4 ALB COL18A1 CXCL13 LHB GALP CCL20 MMP12 C1QTNF5 NPW MMP1 SEMA3F FGF8 CSF2 PLTP FGA RNASE2 GAL PCSK9 HAVCR2 TNFRSF13B VEGFA AMELY CCL22 KRTAP4-12 SERPINE2 TNFSF4 WNT3 SEMA3D GH1 AZGP1 LTB CUBN CCK IFNL1 IL12B HLA-C TGFB2 FGF18 IL25 ICAM4 GPHA2 CX3CL1 RPS19 EDA PROK2 CCL4 WNT7A TNFSF10 HCRT C3 PTH2 NTN4 OMG IFNA7 QRFP EREG GDF9 PPY SYTL3 SEMA4G WNT3A SCGB3A1 IL3 TG TRH TAC3 CD244 TIMP3 SLAMF1 MFGE8 IL17F FGF20 F8 SLIT1 COL5A1 IFNA14 CCL5 ANGPT4 MMP13 CNTN2 EDN3 DEFB4A INHA APOE ANGPTL1 IFNA8 MFNG EDA2R IL13 CD14 PDAP1 COL5A3 CD226 SEMA4C FGB ANGPT1 KLK3 CALCA CCL24 RGMB CXCL12 IL27 NTN1 DEFB1 NODAL PMCH CD40LG IFNA2 NTNG1 IGFL1 NPVF TFPI CD5L PRLH FGF1 TGFB3 AANAT ADCYAP1 THBS1 CP YARS1 RIMS2 ICOS POMC VCAN PROK1 CTF1 KNG1 SERPINA7 TIMD4 AFDN PENK HRG RGMA AVP CCL11 CSH2 GDF6 IFNA13 LGALS3BP C4B RIMS1 PROC OXT CCL3L1 IL1A BMP15 TNFSF12 OBP2A SEMA3G CCN2 WNT4 CXCL16 PRL GDF7 NLGN1 COLQ ICAM1 NXPH1 HLA-G LRPAP1 FGF4 VTN COL2A1 SFTPA2 TNFSF8 C4A IFNA5 FGF23 CLCF1 TNFRSF11B EFNA5 IFNA21 NXPH2 CSF1 VEGFC INHBB CRP APOB PLAU COL8A1 SEMA7A MADCAM1 MIA NID2 MEPE PNOC CCL3 CD27 NPPC INS LTA SPINK1 CDH1 NPPA REN OSM F9 NPPB AGT CCL26 EFNB2 MLN F12 TNFRSF25 THBS2 BMP5 MUC2 FGF2 TNFSF18 TNFRSF10C CXCL6 ADAM2 EDIL3 ADIPOQ XCL1 CCL18 FGF5 NPFF IFNL2 BMP3 IFNA10 DLK2 COL1A1 BMP4 C5 AMELX CD96 CFH PYY LAMC2 GNB3 THPO CGN SCGB1A1 IFNL3 WNT1 MBL2 C4BPA SEMA3B TNFRSF10A CCL3L3 FGF17 HRAS CD34 TNFRSF10B PDYN HSPG2 RELN FAS COL4A6 HLA-A UCN COL14A1 CCL21 NPNT TNFRSF4 IL15 NTNG2 WNT2 AMH IFNG CPAMD8 EFNA3 LAMA2 MYOC TSHB LY86 TSLP TNFRSF11A SELPLG PF4 TNFSF13 MUC1 WNT5A CD2 CXCL3 PDCD1 CTHRC1 LPL ARTN IAPP ANGPT2 TNFRSF14 PPBP APOD HMGB1 CRIPTO COL11A1 IL12A NLGN3 VCAM1 IL2 GAS6 TNFSF14 EPGN PTMA C1QB PTN DKK2 DEFB103A L1CAM PODXL2 SHANK1 INHBC COL1A2 ADAM17 JAG1 EDN1 ADAM9 SCGB3A2 PGF F2 CCL23 SEMA6D IL4 COL9A2 BMP2 EBI3 RBP3 EGF AGRN RSPO1 CCL19 LTBR SPINT1 FGF13 IGF2 IL18 VEGFB HAVCR1 LAMB2 LTF IL22 IL17B ADAM15 PIP GPC3 NTS EFEMP1 LEFTY2 LY9 CCL25 FGF21 TNFRSF8 TNC OLFM2 FASLG GIP TNFSF9 CTLA4 CD70 TNFRSF10D ACE FBLN1 TAC4 RLN1 NTF3 ULBP2 IL17A SERPINA1 WNT7B PTDSS1 PDGFB ADAM23 LACRT IFNA17 CGA IL11 SLIT3 APLN WNT11 IL20 ITGB3BP SEMA3C PDGFC CAMP CD55 INSL5 ADM2 CSHL1 CCL1 CXCL2 IFNA16 PRND NRG4 BMP10 VIM BMP6 IFNA4 SEMA3E TAC1 MMP9 COL5A2 COL4A5 INHBA LTBP3 PRSS23 AHSG NTN3 COL4A2 EFNB3 NPS BDNF LRP1B LAMA1 TGFB1 NLGN2 IL6 LCN1 GDNF IGF1 SEMA4F CCL15 ANOS1 SCT IFNA1 DCN TF FGF19 HEBP1 NMS F11 VIP NDP TNFRSF13C GPI ICAM2 FGF7 ANGPTL3 PDGFD NGF IL5 IL9 ZP3 VASP PTH GDF5 UTS2B ITIH2 CCL13 TNFSF11 MUC7 PSAP CRH TNFSF13B IL1B CXCL1 EFNA2 ARF1 SST XCL2 HSP90AA1 CXCL5 CD160 TNFRSF17 NRG3 COL4A4 IGFL3 CCL2 KITLG APP GZMB LAMA5 MMP7 FBLN2 SLIT2 CCL27 SERPING1 GHRH CXCL10 CCL16 RBP4 DKK1 ZG16B ADAM12 MFAP5 FGF10 COL4A1 TIMP2 BGN ADM PSEN1 NTF4 MFAP2 MST1 NID1 FGF6 CORT RLN3 CXCL8 GH2 CD84 LIF ASIP GHRL TNFRSF12A BST1 LEP GCG SAA1 MSTN CNTF ANXA1 KISS1 CD40 HLA-E VEGFD RPH3A RARRES2 RAET1E PLG NXPH3 EDN2 PLAT FGG NRTN COL3A1 PDGFA BTLA HP LIPC GSTP1 EFNA1 SHBG ADAM10 TNFSF15 HLA-B PTGS2 SLAMF6 FGF3 IFNB1 IL24 PIGF IL1RN RSPO4 AREG TIGIT CCN1 PLA2G10 FBN1 NMU CD28 HAS2 EDAR HGF SEMA5A CCL7 GNAI2 GDF11

Column: 41422_2020_353_MOESM13_ESM.xlsx-LR_pairs-Receptor
Caption: chemistry, the concentration of the complex AB can be calculated according to the following formula:**1**  Supplementary information, Table S1
Genes (623): CD5 CLDN2 CCR2 PLXND1 TYROBP GFRA3 GLP2R PTPRS GPR37L1 SDC1 CCRL2 IL12RB2 MC3R EPHA5 PTH2R TLR5 ADRB2 LGR6 GRM1 TNFSF12 CD82 RTN4R IL6ST GPR39 CALCR IL11RA GNRHR MC4R ACVR2A IL1R2 ADRA2A NOTCH2 GALR2 CD84 PLXNA1 CRLF1 TNFSF15 BRS3 CD4 BCAM ITGA7 FAP MUSK NPR2 TACR1 MARCO FZD10 LILRB2 SCARB1 SDC3 DDR2 UNC5A TNFSF18 LRP6 RXFP1 PTCH2 PLXNA3 ERG28 GPER1 IL18R1 EPHB6 CRHR2 ITGAM SLC40A1 KIR2DL3 CD40LG ADGRG1 TNFSF14 ITGA6 GHRHR PTPRG LDLR SELP PECAM1 ASGR2 TACR2 ITGB8 C3AR1 PLXNB3 NRCAM FZD4 RTN4RL1 NTSR2 MERTK FGFR2 EGFR F2R TNFRSF10A CCR7 TNFRSF21 APCDD1 TNFSF13B P2RY12 MST1R ACKR2 HAVCR1 NOTCH4 IFNGR1 ABCA1 MRGPRX2 TRAF2 ACKR3 EDNRB CNTNAP2 GPR135 CD74 KISS1R ADORA1 ROR1 IL27RA GPIHBP1 SSTR1 ALK GLP1R LIFR PTGDR2 CELSR1 ITGB2 LHCGR IL36R NPY5R OPRL1 KCNJ15 BAMBI LAMP1 LY9 TEK CCR9 OGFR CD70 CMKLR1 FASLG SSTR2 CD40 EPHB3 NOTCH3 FZD2 TNF NTSR1 VIPR1 ACVR1 IFNLR1 ADGRL2 ITGA10 CHRM3 ITGAX HMMR SELL TLR6 LINGO1 EPHA3 IGFLR1 KEL TNFRSF9 LILRA3 ITGB5 TNFRSF12A GPR37 TLR4 IL22RA1 NRP1 MCHR2 SDC4 GUCY2D TGFBR2 IL12RB1 TREM2 CD46 APLP2 ITGB6 ADIPOR1 GFRA1 RHAG EDA LPAR3 CLEC4M ADCY1 ACVRL1 AMHR2 OSMR ADRA2B KIR2DS4 UTS2R CXCR6 EPHA8 BEX3 KREMEN1 SCN8A ROR2 CR1 ITGA11 CD9 TNFRSF13B IL10RB EPHA1 VLDLR KCNJ10 LRP2 BDKRB1 LILRB1 KLRD1 ITGA4 DCBLD2 MTNR1A EPOR ADGRL1 OLR1 PLGRKT IL13RA2 GFRA4 UNC5C CD180 CCR4 SMO NT5E NPBWR1 OPRM1 ACVR1C XCR1 CD93 ITGAL PRLR GPC1 FPR3 NTRK3 TNFSF8 LEPR PROKR2 MRGPRX1 ITGA3 KCND2 EPHA4 NECTIN1 EPHA2 NMUR1 GHR CD160 PTGIR IL1RAPL1 CATSPER1 PTCH1 LRP5 HCRTR2 SORCS3 CCR6 HTR2A PDCD1LG2 PTPRF ROBO2 GRPR ITGAV ITGAE INSR IL15RA MPL PVR TNFSF10 CD36 CD80 ITGA9 LRRC4 LTA PLAUR CD79A PLXNA4 GP1BA ST14 ITGA1 PROCR AQP1 CD48 SCN5A FLT1 GRIN2C MCAM NECTIN2 CCR8 F2RL2 KLRC2 OR1G1 TLR9 ACKR1 NTRK2 HHIP CCKBR ACKR5 GP9 NPFFR1 CNTFR IL22RA2 RXFP2 TIMD4 MET GFRA2 RXFP3 NOTCH1 IL13RA1 NECTIN3 KLRC1 IL17RA IL23R KDR CACNA1C TNFRSF6B P2RY14 ITGB7 SLAMF1 IL1RAP IL4R MC5R NRP2 FCGR1A TNFRSF19 IL5RA AXL KCNJ4 FLT4 CXCR4 AGTR2 TSHR TBXA2R ERBB3 ART1 CSF2RA KLB GUCY2C TACR3 FZD7 TNFRSF10D IL31RA SORL1 PLXNB1 TNFRSF10B BMPR1B ADORA2B LGR5 CANX CD27 ADCYAP1R1 RAMP2 NTRK1 CCR10 CDH5 CD1B KIR2DL4 PTPRU TNFRSF11A IL1R1 IL6R PDGFRB MC1R DPP4 TGFBR3 TNFRSF10C CALCRL ADGRB2 QRFPR PROKR1 SSTR3 ATP1A3 CD177 KCNA3 DYSF AGTR1 NGFR ATRN DDR1 TGFBR1 F3 UNC5B LPAR1 SCARF1 ITGA8 CCR3 CD47 F2RL3 FGFRL1 GPR75 RXFP4 VIPR2 TNFRSF11B LRRC4C PLXNA2 EPHA6 SCTR GALR3 FZD9 CDH10 PTPRM KIT IL18RAP PDGFRA CD28 FLT3 IL20RA RPSA GHSR F2RL1 TYRO3 NPFFR2 FCER1A FZD1 BOC CD19 UNC5D PLD2 CX3CR1 KREMEN2 HTR2C HCRTR1 IGF2R ACVR1B SLC37A1 AVPR1B CXCR1 FGFR4 LRP4 NCSTN CNTNAP1 ERBB2 AMFR TNFRSF1A IL2RA TNFSF9 ZNRF3 AGR2 NRXN3 TRHR MCHR1 FZD5 CSPG4 SSTR5 PRLHR SDC2 COL13A1 EPHB1 SORT1 CLDN4 IFNAR1 GCGR FXYD6 PTGDR DRD2 NECTIN4 ENG EDAR KLRK1 LRP11 CADM1 ROBO3 NRXN2 FAS CSF2RB CCR1 APLNR S1PR1 MC2R KIR3DL2 PLA2R1 C5AR1 NPR3 TNFRSF18 THBD ATP6AP2 EDNRA FPR2 PLXNB2 ROBO1 IGF1R ASGR1 FGFR1 IL10RA CXCR2 MAG GRIN2D PTH1R SLAMF6 EPHB2 CD72 PTPRZ1 CD274 BMPR2 CRHR1 CSF1R SEMA4A CXCR3 AVPR1A TNFSF11 DCC TNFRSF1B CSF3R EDA2R RYK RHBDL2 NMUR2 C5AR2 IL9R VTCN1 NMBR MMP24 NPY1R IL17RB ITGB4 MLNR FZD8 IL21R TNFRSF4 DCHS1 IL20RB CNR1 LPAR2 PHEX STRA6 FZD3 LGALS9 TNFSF4 TMEM222 LSR RET TNFSF13 ITGB1 TNFRSF13C MTNR1B IL2RG CFTR PLXNC1 LTBR ITGB3 BTLA ITGA2B GPC4 ICOSLG FZD6 CD63 GIPR LGR4 IL17RC ITGA5 TMPRSS6 LMBR1L SSTR4 KCND1 PTPRB CD86 CD53 NPY2R EPHA7 TNFRSF8 CHRM1 ROBO4 TNFRSF17 ADIPOR2 FTH1 TLR2 TNFRSF14 CD81 NPBWR2 TIE1 GRM5 TSPAN1 MAS1 ITGAD IFNGR2 BDKRB2 GALR1 TNFRSF25 NEO1 CXCR5 NRXN1 LRP1 ACVR2B IL3RA KIR2DL1 TFRC CD44 CD151 IL7R LRP8 IL2RB CDH7 SLAMF7 OXTR CAV1 HRH4 MFRP JMJD6 GPR151 NRSN1 AVPR2 FGFR3 TFR2 SELE CMKLR2 ERBB4 CNTN1 ORAI2 BMPR1A EPHB4 CCR5 NPR1 OPRK1 LTB ADRB3 F11R NPY4R SLC16A2 KIR3DL1 CCKAR HJV GPC5 LPAR4 CDON FSHR TMEM67 ACKR4 PLSCR4 FPR1 HTR6 RAMP1 ITGA2 NPSR1 IFNAR2 OPRD1

Column: 41422_2020_353_MOESM14_ESM.xlsx-LR_pairs_human_combined_minus-ligands
Caption: chemistry, the concentration of the complex AB can be calculated according to the following formula:1\documentclass[1**2**]  Supplementary information, Table S2
Genes (809): TYROBP IL7R SLAMF6 FGF20 GPC3 IL38 SOST VTN FGF1 F9 NLGN3 CRIPTO SERPINA7 CXCL8 SEMA3D C1QTNF1 EFNB3 QRFP RPS19 DKK1 ASGR2 TGFA DLK2 ACVR2B PTN PNOC COL4A4 PTH2 EDIL3 F11 CCL4 A2M SHANK1 CSF3 ADM SERPING1 PDGFB PROK1 IL6ST GUCA2B RSPO4 LHB NPFF NRG3 CCK CSF1 WNT7B VASP LEP KDR LAMA3 MSTN PTGS2 ITGAL RGMB TFPI NLGN2 ROR1 IL17A SERPINE2 LACRT ANGPT4 RSPO3 TGFB3 CXCL6 IGFBP4 IL12A FGL1 GPHA2 NID1 VWF MMP2 IL33R NID2 CORT FBLN1 LILRB1 COL8A1 VCAN RAET1E PPBP KLRB1 DPP4 GDF6 NPB CD70 NTF3 NMU CD34 ANXA1 XCL2 LEAP2 NPR1 DSC2 NECTIN1 CGN DLL4 IFNL3 LTA NPNT ANOS1 C3 C1QA DLK1 IL4 CXCL12 GUCA2A BMPR1B SLIT1 MTNR1B BMP10 INSL6 RLN1 IL21 BMP2 ITGA9 MST1 FGG IL7 TNFSF13 FGF9 AANAT YARS1 MBL2 CCL8 PTDSS1 ASIP BMP15 EFNA3 PSPN PDCD1 TSHB MMP12 SCGB3A2 FGF8 ITGB1 S100A8 F13A1 JAG1 TIGIT IL18R1 RELN ADRB2 C4A SYTL3 INSL3 IL1A IL6 CCL14 HCST PENK IFNA5 DEFB103B RPH3A VEGFA IL10 KISS1 CCL15 NMS SEMA3B F8 NRTN GIP OBP2A TNFSF11 CCL1 ITGA4 BMP4 OSTN IFNK COL4A1 CCR3 IFNE EREG SLIT2 IFNA1 IFNA7 TNFSF15 RLN2 BMP6 COL2A1 VEGFB ICOS CD5L ITIH2 KLRG1 PROK2 CNTN4 CCL13 IL12B BTC JAM2 CLEC2D CD40LG CRTAM CEL PSEN1 IDE HAVCR2 AREG COL4A2 CD96 TIMP2 NMB ADAM9 SEMA4B CXCL5 LRP1B ULBP2 LEFTY2 AHSG PTHLH CD160 KIR2DL1 REN CD24 PON2 VIP ITGB5 TNFSF10 CCL24 PYY SCGB3A1 ANGPTL1 PSAP ITGA5 VEGFC NRG4 ITGA6 INHBB PNP MFNG IGF2 VCAM1 PTPRC KLRC2 FGFR2 IAPP RIMS1 F12 PECAM1 ADIPOQ LY86 VEGFD NTS SEMA3C HMGB1 CCL16 RNASE2 MFAP5 CTHRC1 OLFM2 HBEGF SFTPA1 TNC CD47 BMP7 CLEC2A TSLP HRG MATN1 NECTIN2 IL24 CAMP MMP1 CD80 CCL23 SPINK1 L1CAM PMCH GNAS PROC AMH CEACAM6 PDGFA SCT CCL3L1 KRTAP4-12 SLIT3 GCG IL1B PF4 ITGB3 INS THY1 ITGA8 RBP3 CCL22 SEMA4F COL9A2 MUC2 AGRP GDF3 CCL28 CALCA TRH IL18 CPAMD8 ADORA2A FGF7 HGF MLN TAC4 PLAU ICAM4 DEFB1 TIMD4 CLCF1 CGA NTN4 AVP COL1A2 EFEMP1 FGA APOE CD99 ADM2 TNFSF12 FGF18 SEMA4A FLT3LG APLN COL3A1 SEMA4G HLA-E ICAM5 NTF4 CRLF2 CCL21 COL4A3 EBI3 CSH2 ADAM2 RGMA SLAMF1 SERPINE1 TNFRSF10B MEPE IL15 C4BPA UTS2 IL17RE CD2 BDNF NPVF MMP9 SEMA3G NRG2 NPY ITGB3BP LPL LIN7C CCL26 PLA2G10 AGRN CCR1 SIRPB1 DSC1 IL19 LCN2 CEACAM5 ALCAM GNAI2 ARF1 ITGA10 IGFL3 KLRK1 COL9A3 SORT1 DKK2 XCL1 CRH CCL11 CCL3 ADAM17 AFDN LGALS9 ADAM10 FCRL4 CD84 NRG1 RTN4 PTH LAMA1 ITGB4 SERPINA1 COL5A1 IL31 NTNG1 SST CALCB GAL EFNA5 RSPO1 INSL5 GAST RLN3 MFAP2 LAMA2 PROKR2 IL1RN IFNB1 GDF5 WNT7A C1QB SEMA3F B2M GDNF ADCYAP1 NPPA CHAD IFNA2 EFEMP2 WNT3A SCGB1A1 DSG2 ICAM2 LIF SEMA6D CP WNT5A COL4A5 CD55 LIFR CCL17 TIMP1 ITGA2B PVR IFNA10 SPINT1 IL2 TAC3 IFNA6 TNFSF14 FGF22 ITGA11 SEMA4D CXCL1 GSTP1 HSP90AA1 GH2 MDK THPO SEMA6A EPGN IL17F CEACAM8 VIM NTNG2 FAS SFRP1 IFNL1 KLRC3 CXCL9 GRN LTB TTR FGF10 CSH1 SHH BST2 FGF3 SIGIRR TAC1 IHH SEMA7A PDYN NDP EDN1 BMP5 IL5 CNTN2 LAMC2 UTS2B EGFR FBLN2 HLA-C TCTN1 CXCL13 DLL3 TG NTN3 MFGE8 UCN2 LTBP3 CUBN ITGAM COL18A1 MIA IFNA21 CXCL2 TGFB2 LY9 IL17RA OSM MUC7 CCL20 LRPAP1 HCRT CD226 COL14A1 C5 SHBG IFNA16 KLRD1 CCL7 FGF2 PRL BMP8A PROS1 NPW COL1A1 FCGRT WNT1 NLGN1 UCN3 FAT4 GAS6 ACVR2A HLA-A CSHL1 NGF IFNW1 EFNB2 PCSK9 OXT CXCL16 CD8B TGFB1 F10 SIRPA WNT4 C4B EFNA1 GNB3 NXPH2 RIPK1 FGF16 ITGA1 EDA WNT11 IFNA8 FGF13 NAMPT CD58 COLQ NPR2 FGF6 GDF10 BMP3 AMELX TNFSF13B WNT2B SEMA4C WNT2 CCL2 CD177 IL13 CCL5 PRSS23 ACE DCN IFNA13 NXPH1 TNFRSF10D EDN3 CXCL3 IL36R ITGA3 MADCAM1 NGFR IFNG FGF17 CRP HAVCR1 APOD THBS2 EFNA4 IL3 HSPG2 CDH1 SPP1 BTLA KIR3DL1 SLAMF7 JAM3 IL9 TNFRSF10C FBN1 RBP4 COL5A3 LPA FN1 LIPC IL12RB2 GP1BB DEFB103A NPPC TNF IFNA17 ITGB6 IL27 IGFL2 F2 IL34 EPO GALP SEMA3A LGALS3BP LIPH CSF2 AVPR1A GDF11 IFNA4 EFNA2 ANGPT2 IL17B COL11A1 WNT3 NXPH3 DSG1 CTF1 CCN1 APELA DHH AZGP1 PLAT KITLG TNFSF8 ANGPTL3 PODXL TFF1 INHA SEMA5A LTF C1QTNF5 RSPO2 MIF ANGPT1 CXCL17 NODAL CD28 LILRB4 PRLH MYOC ITGA2 GRP F7 ADAM28 ITGB2 NPPB GNRH2 ADAM15 THBS1 IL1RAPL1 CD8A PTMA CD14 CNTFR FGB ADAM23 ORM1 ZG16B HAS2 PLG LCN1 HP GHRH PDAP1 CEACAM1 ZP3 S100A9 MUC1 GDF2 TGM2 FGF5 CCL27 CD200 PLAUR TF CX3CL1 POMC OMG JAG2 EFNB1 TNFSF4 PIP GH1 PGF CD209 SERPINC1 CNTF AMELY SELPLG SORBS1 LAMB1 HLA-B IL1RAP NTN1 GPR25 IGFL1 LAMA5 CD244 ENTPD1 GDF9 PRND IL22 PODXL2 APOB ALB IL25 GDF1 NCAM1 F11R FCER2 HRAS IL16 CCL25 IL17RC CD52 LEFTY1 DLL1 NPS LTBP1 APP KIR3DL2 PIGF CCL18 AGT CTLA4 KNG1 MMP7 PPY DEFB4A PDGFC ITGAV PDGFRA HLA-G ARTN MMP13 IL11 COL4A6 RIMS2 ADAM12 BGN FASLG IGF1 DEFB4B IL20 FGF4 CALR ACVR1C RARRES2 IFNA14 ICAM3 SELE FGF19 SPN GHRL BST1 CLEC2B FGF23 TIMP3 COL9A1 TNFRSF1A ITGAX ENHO CFH CXCL11 EGF INHBA ICAM1 FGF21 CCL3L3 NCR3 HEBP1 FCN2 CCN2 TNFSF18 INHBC BMPR2 EDN2 IL10RB IL23A PLTP GDF7 CD1D GZMB LAMB2 CCL19 ITGA7 UCN PDGFD ACKR1 KLK3 GNRH1 TNFSF9 IL20RA COL5A2 SAA1 GP1BA SEMA3E SFTPA2 ACVR1 FSHB CXCL10 IFNL2 GPI GDF15

Column: 41422_2020_353_MOESM14_ESM.xlsx-LR_pairs_human_combined_minus-receptors
Caption: chemistry, the concentration of the complex AB can be calculated according to the following formula:1\documentclass[1**2**]  Supplementary information, Table S2
Genes (776): MS4A4A CD180 NMUR1 ACVR1C PTCH1 LSR CD209 EGFR NTSR2 CCL5 CD5 FXYD6 KIR2DL1 GPER1 LILRA3 PTPRU CD19 COL6A3 TGFB1 BAMBI OSMR NECTIN2 COL4A5 IL1R2 FZD10 NRXN3 SIGLEC10 OMD TEK PTPRZ1 CXCR4 FLT1 NPPC TNFRSF11A ITGA5 TYRO3 KLRK1 ACKR3 SCARB1 BDNF EPHA5 FAM3C ADIPOR2 PLXNA3 CD80 ULBP3 MC5R GFRAL GHR INSR SSTR2 CACNA1C ADORA3 SLAMF1 ACKR5 MCHR2 MICA ULBP2 FGFR2 CD93 KCNJ4 PLXNC1 FCER1A EPHB3 ST14 SSTR5 MARCO FZD1 TLR9 TLR4 COL14A1 SELL NT5E SDC2 KLRF2 COL8A1 F2R LPAR4 LPAR3 ADRA2B KLRC1 COL18A1 IL21R COL5A2 IAPP OPRL1 CSF2RA SCARF1 FGFRL1 KIR3DL1 FSHR PVR LMBR1L NRCAM IL13RA1 HRH4 COL8A2 SLC40A1 TACR1 CCR4 ROBO2 ART1 PGF TBXA2R KEL KIR2DL4 DDR1 COL7A1 FLT3 IL1RAP C5AR2 TNFRSF11B EDAR COL4A3 GRM5 DSG1 COL5A3 BDKRB1 PECAM1 TGFB2 IL1RN PHEX OPRK1 CCR3 ACVR1 STRA6 ICAM3 MRGPRX1 CSF1R THBS1 ITGA4 DCC CD74 TFRC NPBWR1 COL9A2 LINGO1 GUCY2D PLGRKT ITGA2 NPR3 IL12A CLDN4 RXFP1 COL19A1 TIE1 IL12RB2 CCR5 NRXN2 CXCL8 CCL3L3 COL21A1 CD9 APLP2 UNC5A NMBR KCND1 IGF2R NECTIN1 HCRTR1 DRD2 EPHB6 F2RL2 VWF TNFRSF10A PLA2G2A IL18RAP CNTNAP2 CSF2RB NOTCH3 CALCR CRHR1 GPR151 CXCL1 IL33 CXCR1 KCNJ10 CLC FZD2 CXCR5 BRS3 SLAMF6 VIPR1 CDON CLDN2 CD84 GPC1 CCR8 GPR35 TNFRSF8 FZD9 CRLF2 KLRC2 ITGA6 AGR2 KCND2 ASGR1 PDGFRA PTGER3 UNC5D CD63 CD274 PLXNB1 IL22RA1 IL1RAPL1 FGB COL16A1 IL38 NPBWR2 CSF3R CD200R1 FTH1 NCR3LG1 P2RY12 NECTIN3 LRP6 TREM2 CD22 CD27 EPHA4 COL28A1 IL36A LRP11 IL20RB ROBO3 FZD6 VTN ITGA9 CFTR BAG6 GRM1 GRPR TNFRSF10C PLG NPR2 GLG1 AVPR1A ADIPOR1 UNC5B ITGAM CMKLR2 CEACAM8 LRRC4C LDLR HRH1 IL9R CX3CR1 RAMP2 IL17F OXTR CD226 SEMA4A TNFRSF13C SLC16A2 DSC1 ERBB2 MUSK VEGFD CD151 TACR3 COL6A6 BEX3 ITGB7 VCAM1 FZD8 SSTR4 MAG IFNGR1 CD46 COL6A2 TNFRSF13B IL31RA TNFRSF10D FAS HHIP MMP24 CHRM3 AXL RYK LILRB1 ALB VEGFB PTH2R S1PR1 LIFR TNFRSF1B IL2RB ERBB4 PTCH2 JAM3 CD4 CCR7 NPSR1 F2RL1 BCAM ITGAD ITGAL PDGFRB TRAF2 ASGR2 TGFBR1 TNFRSF9 TNFRSF6B FGFR3 EPHA7 CD6 NECTIN4 DPP4 ADRA2A APCDD1 MCHR1 ACVRL1 IL2RA EBI3 ADIPOQ ITGB4 TLR2 CDH7 GALR1 TGFB3 TNF KIR2DS4 IL15RA RXFP2 ATP6AP2 IGFLR1 COL2A1 HTR6 GHSR PTPRM ITGB8 ITGAV TNFRSF14 COL26A1 NTRK3 NEO1 CD8A COL6A1 GCGR GFRA2 IL27RA SELE IL18R1 PDGFD IL36G IL36B ITGA1 PRLR IL17RA NGFR NPR1 BOC KDR CELSR1 COL10A1 CCR1 TFF1 GIPR LAMP1 IL20RA PROCR LRP4 SORT1 TNFRSF1A ROR1 CCR6 CCRL2 EPOR EPHB1 VIP HCRTR2 GPR75 PLXNB2 PTPRS COL22A1 NOTCH2 RET IL5RA EPHB2 GFRA3 MRGPRX2 CD177 ITGA8 F2RL3 RPSA LAIR1 IL17RC LAMA3 DCBLD2 NMUR2 CD38 ADCY1 CAV1 VLDLR DSG2 AVPR1B TNFSF12 ADORA2B SORL1 IL22RA2 GALR2 ERBB3 LCK ATP1A3 ADGRB2 CLEC2D EDNRA RETN FGFR1 CNTNAP1 IL13RA2 HLA-B IL17RB ITGA7 CD81 SCN8A CD2 SORCS3 SDC4 PRLHR KIT ALK ROBO1 CD86 TGFBR2 IL18 FCGR1A F11R SMO OR1G1 DSC3 MERTK MLNR ICAM1 OPRM1 GPR37 APLNR LRP8 CHRM1 MFRP LILRB2 RAET1E COL13A1 SSTR3 CNTN1 NRXN1 VIPR2 AQP1 FAP OLR1 HTR2C ITGB1 ORAI2 GHRHR FZD3 P2RY14 RAET1L TSLP IL25 CD40 ADORA1 EPHA2 COL12A1 THBD FN1 KLB LHCGR ADGRL1 CEACAM1 C5AR1 EPHA3 FPR3 MCAM TNFRSF19 CD44 LAMC1 RXFP3 OGFR PLXNB3 IL27 IFNGR2 IL4 FZD5 EPHB4 COL4A2 ADGRL2 QRFPR JMJD6 CRIPTO CNR1 COL1A2 IL6ST CD82 CD1B IFNAR2 ACKR2 SPP1 GPR135 CR1 COL4A1 NAMPT COL20A1 ACVR1B KLRD1 SDC1 MMP2 GLP1R LTBR KLRF1 MAS1 XCR1 ENG CD48 COL6A5 ACVR2A CCL2 RTN4R CD72 CANX LGR5 F3 ACKR4 TNFRSF21 BMPR2 GNRHR SSTR1 PROKR1 IGF1R CD28 CATSPER1 PLSCR4 GP9 F10 PLAUR CALCRL DDR2 CD79A AMHR2 ITGB5 CD36 NPPA GRN FPR1 IL7R KISS1R IL36RN COPA CCR2 BDKRB2 GLP2R IFNLR1 ADRB2 CXCR2 LEPR ITGA3 ADGRG1 NRG1 RHBDL2 NPY2R KREMEN1 KIR3DL2 ITGA11 SCN5A GPR19 TFR2 ROBO4 TLR5 TNFRSF4 PDCD1LG2 GP1BA FASLG LGR4 MTNR1B LPAR2 TNFRSF10B PTPRB IL37 CSPG4 AVPR2 IL36R GPR37L1 DYSF FLT4 CDH5 PTH1R MST1R ERG28 CRHR2 IL6R AMFR ITGAE GPC5 ADRB3 NPY1R COL17A1 PLXNA4 IGF1 MC2R MC1R UTS2R NCSTN PTPRG KCNJ15 COL24A1 MICB AGTR2 NOTCH4 NRP2 LRP5 MET TGFBR3 ITGB2 LGR6 HTR2A MTNR1A ICOSLG HJV EDA2R TSPAN1 RAET1G COL11A2 INHBE TNFRSF17 TMEM222 ACVR2B CNTFR TMPRSS6 TNFSF10 ITGAX COL15A1 LGALS9 CCR9 TNFRSF18 FZD4 CXCR3 CRLF1 COL5A1 CR2 ROR2 GPR39 NPY5R IL4R PTGDR2 GRIN2C ITGA10 IL26 LRP2 NTSR1 TYROBP RHAG ADCYAP1R1 TACR2 EPHA6 TIMD4 GRIN2D COL4A6 PLA2R1 MRC1 IL11RA FGFR4 SIGLEC1 CD1D LRRC4 KCNA3 OPRD1 GUCY2C IL12RB1 CMKLR1 CD47 TNFRSF25 TNFRSF12A SIRPG BMPR1A DCHS1 TLR6 IDE ACKR1 RXFP4 PYY IL10RB COL9A3 HMMR LRP1 PLXNA2 CCKBR LY9 NPY4R CCKAR CD53 GPC4 AGER IL10RA PLXNA1 NTRK1 F2 GFRA4 RIPK1 GALR3 ADORA2A ULBP1 EPHA8 RAMP1 HLA-A IL1R1 NOTCH1 NPFFR2 PLXND1 IL23R NTRK2 LILRA4 KREMEN2 TNC COL1A1 CXCR6 CLEC4M GPIHBP1 CCR10 C3AR1 NRP1 EPHA1 PILRA GFRA1 LPAR1 ZNRF3 MC4R AGTR1 ITGB6 SELP BMPR1B SLC37A1 PTGDR SDC3 TSHR IFNAR1 ATRN COL9A1 MPL FZD7 NGF COL27A1 PTPRF ABCA1 HAVCR1 PTGIR TMEM67 EDNRB COL4A4 VTCN1 ITGA2B NRSN1 HLA-C TRHR PLD2 IL3RA COL11A1 KIR2DL3 CDH10 FGG RTN4RL1 ITGB3 PROKR2 IL2RG CADM1 MC3R NPFFR1 SCTR INHBA COL3A1 IL17C TNFSF11 TTR SLAMF7 EPO UNC5C FPR2 CDH1
